Source: Rummagene, which extracts columns of genes from supplementary tables. Genes are given as human symbols even where the study used another organism, and not in the table's order.

Genes (262): ABRAXAS1 AEN ALKBH1 ALKBH2 ALKBH3 APEX1 APEX2 APLF APTX ASCC3 ATM ATR ATRIP ATRX BABAM2 BARD1 BCAS2 BLM BRCA1 BRCA2 BRIP1 CCNH CDC5L CDK7 CENPS CENPX CETN2 CHAF1A CHEK1 CHEK2 CLK2 CUL3 CUL4A CUL5 DCLRE1A DCLRE1B DCLRE1C DDB1 DDB2 DMC1 DNA2 DNTT DUT EID3 ELOA ELOB ELOC EME1 EME2 ENDOV ERCC1 ERCC2 ERCC3 ERCC4 ERCC5 ERCC6 ERCC8 EXO1 EXO5 FAAP100 FAAP20 FAAP24 FAN1 FANCA FANCB FANCC FANCD2 FANCE FANCF FANCG FANCI FANCL FANCM FEN1 GADD45A GADD45G GEN1 GTF2H1 GTF2H2 GTF2H3 GTF2H4 GTF2H5 H2AX HELQ HES1 HFM1 HLTF HMGB1 HMGB2 HUS1 IDH1 INO80 KAT5 LIG1 LIG3 LIG4 MAD2L2 MBD4 MDC1 MGMT MLH1 MLH3 MMS19 MNAT1 MPG MPLKIP MRE11 MRPL40 MSH2 MSH3 MSH6 MUS81 MUTYH NABP2 NBN NEIL1 NEIL2 NEIL3 NFATC2IP NHEJ1 NSMCE1 NSMCE2 NSMCE3 NSMCE4A NTHL1 NUDT1 NUDT15 NUDT18 OGG1 PALB2 PARG PARP1 PARP2 PARP3 PARP4 PARPBP PAXIP1 PCNA PER1 PLK3 PLRG1 PMS1 PMS2 PNKP POLA1 POLB POLD1 POLD2 POLD3 POLD4 POLE POLE2 POLE3 POLE4 POLG POLH POLI POLK POLL POLM POLN POLQ PPP4C PPP4R1 PPP4R2 PPP4R4 PRKDC PRPF19 PTEN RAD1 RAD17 RAD18 RAD23A RAD23B RAD50 RAD51 RAD51B RAD51C RAD51D RAD52 RAD54B RAD54L RAD9A RAD9B RBBP8 RBX1 RDM1 RECQL RECQL4 RECQL5 REV1 REV3L RFC1 RFC2 RFC3 RFC4 RFC5 RIF1 RMI1 RMI2 RNF168 RNF4 RNF8 RNMT RPA1 RPA2 RPA3 RPA4 RRM1 RRM2 RRM2B RTEL1 SEM1 SETMAR SHPRH SLX1A SLX1B SLX4 SMARCA4 SMARCAD1 SMC5 SMC6 SMUG1 SOX4 SPO11 SPRTN SWSAP1 TCEA1 TDG TDP1 TDP2 TELO2 TOP3A TOP3B TOPBP1 TP53 TP53BP1 TREX1 TREX2 TYMS UBE2A UBE2B UBE2N UBE2T UBE2V2 UIMC1 UNG USP1 UVSSA WDR48 WEE1 WRN XAB2 XPA XPC XRCC1 XRCC2 XRCC3 XRCC4 XRCC5 XRCC6 ZSWIM7
Column: 41598_2023_34161_MOESM2_ESM.xlsx-Focus_genes-Unnamed_1
Caption: We devised a uniquely comprehensive workflow for identifying clinically relevant synthetic lethal interactions (Fig. **1**)  Supplementary Table 1

Genes (28): ARID1A ATM ATR AURKA BLM BRCA1 BRCA2 CHEK1 CHEK2 FANCD2 FANCM FBXW7 FEN1 KDM6A LIG4 MAD2L1 MUS81 PLK1 PRKDC RAD54B RB1 TDP1 TOP1 TP53 TTK WEE1 WRN XRCC1
Column: 41598_2023_34161_MOESM2_ESM.xlsx-Focus_genes-Unnamed_2
Caption: We devised a uniquely comprehensive workflow for identifying clinically relevant synthetic lethal interactions (Fig. **1**)  Supplementary Table 1

Genes (23): EXO1 LIG1 MLH1 MLH3 MSH2 MSH3 MSH6 PCNA PMS2 POLD1 POLD2 POLD3 POLD4 RFC1 RFC2 RFC3 RFC4 RFC5 RPA1 RPA2 RPA3 RPA4 SSBP1
Column: 41598_2023_34161_MOESM2_ESM.xlsx-Focus_genes-Unnamed_3
Caption: We devised a uniquely comprehensive workflow for identifying clinically relevant synthetic lethal interactions (Fig. **1**)  Supplementary Table 1

Genes (67): ACTL6A ASF1B ATAD2 AURKA AURKB CCNB1 CCNB2 CCT5 CDC20 CDC45 CDC6 CDCA3 CDCA8 CDK1 CEP55 CKAP5 CKS2 CMAS CTPS1 DHCR7 DKC1 ECT2 ELAVL1 ESPL1 EZH2 FEN1 FOXM1 H2AX H2AZ1 HDGF KIF20A KIF4A LSM4 MAD2L1 MCM10 MCM2 MCM7 MELK MSH6 MTCH2 NCAPD2 NCAPH NDUFAB1 NEK2 NEMP1 NUP205 NXT1 OIP5 PBK PCNA PRC1 PTTG1 RAD21 RAD51AP1 RFC4 RNASEH2A RRM1 RRM2 SRSF2 TOP2A TPX2 TRIP13 TTK UBE2C UNG ZWILCH ZWINT
Column: 41598_2023_34161_MOESM2_ESM.xlsx-Focus_genes-Unnamed_4
Caption: We devised a uniquely comprehensive workflow for identifying clinically relevant synthetic lethal interactions (Fig. **1**)  Supplementary Table 1

Genes (200): ACBD5 ADGRG6 ADH4 AGPAT5 AGXT ALDH1A1 ALDH1B1 ANKRD1 ANTXR2 AOC1 ATP9A B3GNT6 BBS7 BMP7 C4orf46 C9orf72 CA2 CACUL1 CAPN6 CARNMT1 CCDC25 CDC14B CDC42SE1 CDK4 CDRT4 CEACAM1 CEPT1 CLDN1 CNIH1 CNOT9 COL8A1 CORO2A CPNE3 CTNNB1 CTSS CYFIP2 CYP1B1 DACH1 DDX3Y DISC1 DNA2 DOCK5 DOCK7 EBF3 EDNRA EEF1A1 EEF2 ELP5 ERBB4 ETV3 FAM169A FANCD2 FARP1 FAS FCGRT FECH FGF13 FGFBP1 GABRE GATAD1 GNG4 GNPDA2 GOLIM4 GPATCH2 GPHN GPR18 GRAMD1A GSR GTF2H2 H2BC13 HGD HLA-DRB3 HLCS HNRNPH1 HSPA4L ID3 IGF1R IL2RG IRF7 JOSD1 KDSR KRT20 KRT23 KYAT3 L1CAM LRP2 LRRC8C LY6E MAPK8 MARCKS MDM2 ME2 MED6 MELTF MMP16 MMP7 MMS22L MT1F MT1G MT1H MT1M MT1X MT2A MT3 MTHFD2 NARS1 NAV2 NEDD9 NEK1 NFATC2 NFIB NUP43 NUP50 NUTF2 OSBPL6 OXCT1 PAQR3 PARM1 PAXBP1 PDE12 PDK1 PDYN PGM2L1 PHACTR1 PHF5A PIAS2 PIK3R3 PLA2R1 PLEKHB1 PLIN2 PLTP PMEPA1 POLR3G PPID PPP1R3D PPP3CA PRPF39 PSAT1 PTEN PTER PTP4A1 QPCT RABGGTB RAD51D RAP1GDS1 RAP2B RBFOX2 RGCC RHOBTB3 RNF138 RNF41 RNLS RSBN1 SATB2 SCD SEC22B SELENOI SENP5 SEPTIN11 SGCB SGMS2 SHANK2 SHOC2 SKIL SLC18A2 SLC25A37 SLC40A1 SMAD4 SOD2 SOX12 SSX2IP ST3GAL6 STK17B STX1A TBL1X TGFBI TMEM47 TNFRSF10B TOB1 TP53INP2 TRIB1 TSPO2 TSPYL1 TTC19 TTLL4 TUBE1 TWSG1 TXNDC9 UBXN8 UGT2B7 VAMP4 VGLL1 VPS35L WTAP ZBTB20 ZDHHC9 ZIC2 ZMYND8 ZNF140 ZNF24
Column: 41598_2023_34161_MOESM2_ESM.xlsx-Focus_genes-Unnamed_5
Caption: We devised a uniquely comprehensive workflow for identifying clinically relevant synthetic lethal interactions (Fig. **1**)  Supplementary Table 1

Genes (6): ARID1A ARID2 PBRM1 SMARCA2 SMARCA4 SMARCB1
Column: 41598_2023_34161_MOESM2_ESM.xlsx-Focus_genes-Unnamed_6
Caption: We devised a uniquely comprehensive workflow for identifying clinically relevant synthetic lethal interactions (Fig. **1**)  Supplementary Table 1

Genes (31): ACTB ACTL6A ACTL6B ARID1A ARID2 BCL11A BCL11B BCL7A BCL7B BCL7C BICRA BICRAL BRD7 BRD9 DPF1 DPF2 DPF3 PBRM1 PHF10 SMARCA2 SMARCA4 SMARCB1 SMARCC1 SMARCC2 SMARCD1 SMARCD2 SMARCD3 SMARCE1 SS18 SS18L1 SYT1
Column: 41598_2023_34161_MOESM2_ESM.xlsx-Focus_genes-Unnamed_7
Caption: We devised a uniquely comprehensive workflow for identifying clinically relevant synthetic lethal interactions (Fig. **1**)  Supplementary Table 1

Genes (166): ACTL6A ACTL6B ACTR5 ACTR6 ACTR8 AICDA ANP32E APOBEC1 ARB2A ARID1A ARID1B ATF7IP ATRX BAHD1 BAZ1A BAZ1B BAZ2A BEND3 BPTF BRDT CDKN2A CEBPG CECR2 CENPP CENPV CHD1 CHD1L CHD3 CHD5 CHD7 CHD8 DAXX DICER1 DMAP1 DNMT1 DNMT3A DNMT3B DR1 ERCC6 EZH1 FOXA1 FSHR GATA3 GATAD1 H2BC1 H3-3A H3-5 HCFC1 HCFC2 HDAC1 HDAC4 HELLS HJURP HMG20B HMGB1 HMGB2 HMGB3 HMGB4 HNF1A INO80 INO80B INO80C ITGB3BP JARID2 KAT2B KDM4A KDM4B KDM4C KDM4D KDM5A KDM5B KDM5C KDM5D KDM6A KDM6B KLF1 MBD2 MBD3 MEN1 MIS18A MORC2 MORF4L1 MPHOSPH8 MPND MTA2 MYB MYC MYSM1 NAA40 NASP NPM1 NPM2 NPM3 NR3C1 NRDE2 NUDT5 OIP5 PABPC1L PADI4 PAK1 PAX7 PBRM1 PHF2 PHF8 PIH1D1 PIWIL1 POLE3 POU5F1 PPHLN1 PSME4 PTMA RBBP4 RBBP7 RERE RESF1 RIOX1 RNF8 RRP8 RSF1 RUVBL1 RUVBL2 SATB1 SATB2 SCMH1 SETDB1 SETDB2 SIRT1 SIRT6 SMARCA1 SMARCA2 SMARCA4 SMARCA5 SMARCAD1 SMARCB1 SMARCC1 SMARCC2 SMARCD1 SMARCD2 SMARCD3 SMARCE1 SMCHD1 SMYD1 SOX9 SPTY2D1 SRCAP SUV39H1 SUV39H2 SYCP3 TADA2A TADA2B TASOR TET1 TFAM TNP1 TNP2 TOP1 TP63 TPR TRIM28 TTF1 UBTF VPS72 ZBTB1 ZBTB7A ZNFX1 ZNHIT1
Column: 41598_2023_34161_MOESM2_ESM.xlsx-Focus_genes-Unnamed_8
Caption: We devised a uniquely comprehensive workflow for identifying clinically relevant synthetic lethal interactions (Fig. **1**)  Supplementary Table 1

Genes (430): ACTL6A ACTL6B AKAP8 AKAP8L APBB1 APP ARID4A ARID4B ARID5A ARRB1 ASH1L ASH2L ASXL1 ASXL2 ATG5 ATG7 ATM ATRX ATXN7 ATXN7L3 AURKB AUTS2 BAP1 BAZ1B BAZ2A BCL6 BCOR BEND3 BMI1 BRCA1 BRCA2 BRCC3 BRD1 BRD4 BRD7 BRD8 BRMS1 BRMS1L BRPF1 BRPF3 C6orf89 CARM1 CBX8 CCNA2 CCNB1 CDC73 CDK2 CDK5 CDK9 CHD5 CHEK1 COPRS CREBBP CRTC2 CTBP1 CTCF CTCFL CTNNB1 CTR9 CUL4B CXXC1 DAXX DCAF1 DDB1 DDB2 DMAP1 DMRTC2 DNMT1 DNMT3B DOT1L DPPA2 DPY30 DR1 DRD1 DTX3L DYDC1 DYDC2 EED EHMT1 EHMT2 EID1 ELK4 ENY2 EP300 EP400 EPC1 EPOP EYA1 EYA2 EYA3 EYA4 EZH1 EZH2 EZHIP FBL FBLL1 FH FLCN FMR1 FOXP3 GATA2 GATA3 GCG GFI1 GFI1B GLYR1 H1-2 H1-3 H1-4 HASPIN HAT1 HCFC1 HDAC1 HDAC10 HDAC11 HDAC2 HDAC3 HDAC4 HDAC5 HDAC6 HDAC7 HDAC8 HDAC9 HEMK2 HIPK4 HLCS HNF1A HOPX HR HSF4 HUWE1 IGF2 INCENP ING2 ING3 ING4 ING5 IRF4 ISL1 IWS1 JADE1 JADE2 JADE3 JAK2 JARID2 JDP2 JMJD1C KANSL1 KANSL2 KANSL3 KAT14 KAT2A KAT2B KAT5 KAT6A KAT6B KAT7 KAT8 KDM1A KDM1B KDM2A KDM2B KDM3A KDM3B KDM4A KDM4B KDM4C KDM4D KDM4E KDM5A KDM5B KDM5C KDM5D KDM6A KDM6B KDM7A KDM8 KMT2A KMT2B KMT2C KMT2D KMT2E KMT5B KMT5C KPNA7 L3MBTL2 LDB1 LEF1 LEO1 LIF LMNA LPIN1 LRRK2 MACROH2A1 MAP3K12 MAPK3 MBD3 MBIP MCRS1 MEAF6 MECP2 MEN1 METTL8 MIER1 MIER2 MLLT6 MORF4L1 MORF4L2 MRGBP MSL1 MSL2 MSL3 MST1 MTA1 MTA2 MTA3 MTF2 MTHFR MYB MYOCD MYOD1 MYOG MYSM1 NAA40 NAA50 NAA60 NAP1L2 NCOA1 NCOA6 NCOR1 NEK11 NELFA NIPBL NOC2L NOS1 NR1H4 NSD1 NSD2 NSD3 NTMT1 OGT OTUB1 OTUB2 PADI1 PADI2 PADI3 PADI4 PADI6 PAF1 PAGR1 PARG PARK7 PAX5 PAX7 PAXBP1 PAXIP1 PCGF1 PCGF2 PCGF3 PCGF5 PCGF6 PER1 PER2 PHB1 PHC1 PHF1 PHF14 PHF19 PHF2 PHF20 PHF8 PIH1D1 PIM3 PINK1 PIWIL2 PKN1 PML POLE3 PPM1F PPP1R1B PPP5C PRDM11 PRDM12 PRDM14 PRDM5 PRDM8 PRDM9 PRKCA PRKCB PRKCD PRKD1 PRKD2 PRMT1 PRMT2 PRMT5 PRMT6 PRMT7 PRMT8 PWP1 PYGO2 RAG1 RBBP5 RBM14 RCOR1 REST RIF1 RING1 RIOX1 RIOX2 RLF RNF168 RNF2 RNF20 RNF40 RNF8 RPS6KA4 RPS6KA5 RTF1 RUVBL1 RUVBL2 RYBP SART3 SATB1 SCML2 SDR16C5 SETD1A SETD1B SETD2 SETD3 SETD5 SETD6 SETD7 SETDB1 SETDB2 SETMAR SFPQ SGF29 SIN3A SIN3B SIRT1 SIRT2 SIRT6 SIRT7 SKIC8 SKP1 SLK SMAD4 SMARCA4 SMARCAD1 SMARCB1 SMYD1 SMYD2 SMYD3 SNAI2 SNCA SNW1 SPHK2 SPI1 SREBF1 SUDS3 SUPT3H SUPT6H SUPT7L SUV39H1 SUV39H2 SUZ12 TADA1 TADA2A TADA2B TADA3 TAF1 TAF10 TAF12 TAF5 TAF5L TAF6L TAF7 TAF9 TBL1X TBL1XR1 TCF21 TCF3 TERT TET1 TET2 TET3 TGFB1 THAP7 TP53 TRIM16 TRIM37 TRIP12 TRMT112 TRRAP TWIST1 UBE2A UBE2B UBE2E1 UBE2N UBR2 UBR5 UFL1 UHRF1 UIMC1 USP15 USP16 USP21 USP22 USP3 USP36 USP49 USP51 USP7 UTY VEGFA VRK1 WAC WBP2 WDR5 WDR5B WDR70 WDR82 XBP1 YEATS2 YEATS4 ZBTB7B ZMPSTE24 ZNF335 ZNF451 ZNHIT1
Column: 41598_2023_34161_MOESM2_ESM.xlsx-Focus_genes-Unnamed_9
Caption: We devised a uniquely comprehensive workflow for identifying clinically relevant synthetic lethal interactions (Fig. **1**)  Supplementary Table 1

Genes (124): ABL1 ANAPC1 ANAPC10 ANAPC11 ANAPC13 ANAPC2 ANAPC4 ANAPC5 ANAPC7 ATM ATR BUB1 BUB1B BUB3 CCNA1 CCNA2 CCNB1 CCNB2 CCNB3 CCND1 CCND2 CCND3 CCNE1 CCNE2 CCNH CDC14A CDC14B CDC16 CDC20 CDC23 CDC25A CDC25B CDC25C CDC26 CDC27 CDC45 CDC6 CDC7 CDK1 CDK2 CDK4 CDK6 CDK7 CDKN1A CDKN1B CDKN1C CDKN2A CDKN2B CDKN2C CDKN2D CHEK1 CHEK2 CREBBP CUL1 DBF4 E2F1 E2F2 E2F3 E2F4 E2F5 EP300 ESPL1 FZR1 GADD45A GADD45B GADD45G GSK3B HDAC1 HDAC2 MAD1L1 MAD2L1 MAD2L2 MCM2 MCM3 MCM4 MCM5 MCM6 MCM7 MDM2 MYC ORC1 ORC2 ORC3 ORC4 ORC5 ORC6 PCNA PKMYT1 PLK1 PRKDC PTTG1 PTTG2 RAD21 RB1 RBL1 RBL2 RBX1 SFN SKP1 SKP2 SMAD2 SMAD3 SMAD4 SMC1A SMC1B SMC3 STAG1 STAG2 TFDP1 TFDP2 TGFB1 TGFB2 TGFB3 TP53 TTK WEE1 WEE2 YWHAB YWHAE YWHAG YWHAH YWHAQ YWHAZ ZBTB17
Column: 41598_2023_34161_MOESM2_ESM.xlsx-Focus_genes-Unnamed_10
Caption: We devised a uniquely comprehensive workflow for identifying clinically relevant synthetic lethal interactions (Fig. **1**)  Supplementary Table 1

Genes (7): ARID1B ATR AURKA EP300 EZH2 PARP1 SMARCA2
Column: 41598_2023_Article_34161.nxml--Gene_B
Caption: 31 gene pairs, consisting of paralogs that share common functionalities and thus display SL interactions**2**  Paralogs and known SL pairs in SWI/SNFARID1BSMARCA2EP300ATRAURKAEZH2PARP1

Genes (118): ARID1A ARID1B ARID2 ARID4A ARID4B ASCC3 ASH1L ATF7IP ATM ATR ATRX AUTS2 BCOR BPTF BRCA1 BRCA2 BRIP1 CBX8 CDKN2A CECR2 CHD5 CHD7 CHD8 CKAP5 CREBBP CTNNB1 DACH1 DDX11 DICER1 DOCK5 DOCK7 DOT1L EHMT1 EP300 EP400 ERBB4 EZH2 FANCM FBXW7 HCFC1 HDAC10 HDAC4 HDAC9 HUWE1 INO80 JARID2 JMJD1C KANSL1 KAT6A KAT6B KDM5B KDM6A KMT2A KMT2B KMT2C KMT2D KMT2E LRP2 LRRK2 MCM2 MDC1 MMP16 MTOR NAV2 NCAPD2 NCOA1 NCOA6 NCOR1 NEK1 NIPBL NOS1 NRDE2 NSD1 NUP205 PBRM1 PCGF3 PHF20 PLA2R1 POLE POLQ PRDM9 PRKCA PRKDC PTEN RAG1 RB1 RBL2 RERE REV1 REV3L RFC1 RIF1 SETD1B SETD2 SHANK2 SHPRH SLX4 SMAD4 SMARCA4 SMC3 SMC4 SRCAP STAG2 TAF1 TEP1 TET2 TP53 TP53BP1 TPR TRIM37 TRIP12 TRRAP TTF1 UBR5 WDR70 YEATS2 ZBTB20 ZNF451
Column: 41598_2023_34161_MOESM4_ESM.xlsx-SuppTable3-Unnamed_1
Caption: To rank the top 88**3**  Supplementary Table 3

Genes (294): ABRAXAS1 ACBD5 ACTB ACTR5 ACTR8 ALDH1B1 ALKBH2 ANAPC1 ANAPC11 ANAPC4 ANAPC7 ANP32E ANTXR2 ARID1B ARID2 ARID4B ATF7IP ATM ATR ATXN7 AURKA BCAS2 BCL7B BCOR BICRA BPTF BRCA2 BRD7 BRD9 BRIP1 BUB1B BUB3 CARM1 CCNA2 CCNB1 CCNB2 CCNB3 CCNE1 CCNE2 CDC16 CDC23 CDC25A CDC6 CDC7 CDCA8 CDK1 CDK2 CDK4 CDKN2C CDKN2D CHD8 CHEK2 CIB1 CMAS COPS5 COPS6 COPS7B CREBBP CRY2 CTNNB1 CUL3 DACH1 DBF4 DCLRE1B DHCR7 DOT1L DPY30 E2F1 E2F2 E2F3 E2F5 EED ELOC EME2 ENY2 EP300 EP400 ESPL1 EYA3 EZH2 FANCA FANCB FANCC FANCG FANCM FBXW7 FEN1 FGF13 FOXA1 FOXM1 FZR1 GATA2 GFI1 GPS1 GSK3B GSR H2AZ1 HASPIN HDAC1 HDGF HJURP HMGB2 HMGB3 IGF2 INCENP INO80B ITGB3BP JADE2 JDP2 KDM6A KMT2C KMT2D KMT5C KPNA7 L1CAM LEF1 LIF LIG3 LRRK2 MAD2L2 MAPK3 MCM3 MCM6 MCRS1 MDM2 MDM4 MELK MLH1 MNAT1 MPG MPLKIP MRE11 MSH2 MT1F MT1G MTA1 MTA2 MTA3 MTCH2 MTHFD2 MUTYH MYBBP1A NBN NCOA6 NELFA NFATC2IP NIPBL NOC2L NSD1 NSD3 NSMCE4A NTHL1 NUDT1 NUDT15 NUP43 NUTF2 NXT1 OIP5 ORC1 ORC3 ORC5 ORC6 PAK1 PALB2 PAQR3 PARP1 PARP2 PAX5 PCGF1 PCGF3 PCNA PHB1 PHF14 PHF8 PIK3R3 PKMYT1 PLK1 PLRG1 POLA1 POLD1 POLE2 POLG POLK POLR2D POLR2E POLR2K POLR3G POT1 PPHLN1 PPID PPP1R1B PPP3CA PPP4C PPP5C PRKCG PRMT6 PRPF19 PSAT1 PTEN PTP4A1 RAD21 RAD50 RAD51 RAD51C RAD54B RAD54L RAD9A RAD9B RASSF7 RBBP8 RBL1 RBM14 RBX1 RDM1 RFC2 RFC3 RFC4 RFC5 RIF1 RIOX2 RNF20 RNMT RPA3 RSF1 RTF1 RUVBL2 SATB1 SATB2 SEM1 SETDB1 SIN3A SIRT1 SIRT6 SKP2 SMARCA1 SMARCA4 SMARCA5 SMARCD1 SMARCD2 SMC1A SMC4 SMG6 SOX4 SOX9 SPHK2 SPRTN SRCAP SREBF1 SSBP1 STAG1 SUDS3 SUV39H2 SUZ12 SYT1 TADA2A TAF1 TAF5 TDG TET1 TFDP1 TOP2A TP53 TPR TRIP13 TTI2 TTK TXNDC9 TYMS UBA1 UBA2 UBE2A UBE2C UBE2N UBE2T UBE2V1 UNG UPF1 USP15 USP16 USP3 USP49 USP7 VEGFA VGLL1 VPS72 WAC WRN WTAP XRCC6 YEATS2 YWHAG YWHAZ ZBTB7B ZIC2
Column: 41598_2023_34161_MOESM4_ESM.xlsx-SuppTable3-Unnamed_2; 41598_2023_34161_MOESM4_ESM.xlsx-SuppTable3-Unnamed_4
Caption: To rank the top 88**3**  Supplementary Table 3

Genes (117): ARID1A ARID1B ARID2 ARID4A ARID4B ASCC3 ASH1L ATF7IP ATM ATR ATRX AUTS2 BCOR BPTF BRCA1 BRCA2 BRIP1 CBX8 CDKN2A CECR2 CHD5 CHD7 CHD8 CKAP5 CREBBP CTNNB1 DACH1 DDX11 DICER1 DOCK5 DOCK7 DOT1L EHMT1 EP300 EP400 ERBB4 EZH2 FANCM FBXW7 HCFC1 HDAC10 HDAC4 HDAC9 HUWE1 INO80 JARID2 JMJD1C KANSL1 KAT6A KAT6B KDM5B KDM6A KMT2A KMT2B KMT2C KMT2D KMT2E LRP2 LRRK2 MCM2 MMP16 MTOR NAV2 NCAPD2 NCOA1 NCOA6 NCOR1 NEK1 NIPBL NOS1 NRDE2 NSD1 NUP205 PBRM1 PCGF3 PHF20 PLA2R1 POLE POLQ PRDM9 PRKCA PRKDC PTEN RAG1 RB1 RBL2 RERE REV1 REV3L RFC1 RIF1 SETD1B SETD2 SHANK2 SHPRH SLX4 SMAD4 SMARCA4 SMC3 SMC4 SRCAP STAG2 TAF1 TEP1 TET2 TP53 TP53BP1 TPR TRIM37 TRIP12 TRRAP TTF1 UBR5 WDR70 YEATS2 ZBTB20 ZNF451
Column: 41598_2023_34161_MOESM4_ESM.xlsx-SuppTable3-Unnamed_3
Caption: To rank the top 88**3**  Supplementary Table 3

Paper: PMC10148866 (part 2 of 2)
